Paper: PMC6224606
Gene lists read by software from the paper's tables and supplementary files (Rummagene). Names were converted to human gene symbols, whatever the organism studied; row order is not kept.

Column: mmc3.xlsx-Table_S2-Unnamed_4; mmc3.xlsx-Table_S2-Unnamed_6
Caption: See also Figures S5 and S6 and **Table S2**  Table S2. PNCTR and PTBP1/PTBP2-Regulated Exons, Related to Figure 6
Genes (64): SLC50A1, ZNF143, PRPF6, RWDD1, RABGGTB, MITD1, CD46, GOLGA4, LRP8, RCC1, CKLF, GNB1, CD44, SSR4, AURKA, NIPA2, SETD5, KIF13A, DCTD, NAV2, RAPGEF1, SCAF11, INF2, CFH, RPS6KC1, MPDZ, TEX30, ADAM15, RPS24, CHEK2, SUPT16H, APTX, CEP70, LETMD1, NADK, COA1, TTC7A, CAMKK2, ATG13, CEP44, TKFC, ADD1, UCK2, BRD8, PALB2, LMO7, UBL7, NOP56, PC, CLCN6, CSF1, NDUFS4, GOLPH3L, HLTF, ATF1, SRSF7, MTFMT, STRADA, ECT2, MAPK9, SCAMP3, PDLIM5, TASP1, ANXA7
